Paper: PMC9082337
Gene lists read by software from the paper's tables and supplementary files (Rummagene). Names were converted to human gene symbols, whatever the organism studied; row order is not kept.

Column: v1.xml-Table_1-Target
Genes (5): CD19 CD22 TNFRSF8 CD33 CD38
